Paper: PMC9372976
Gene lists read by software from the paper's tables and supplementary files (Rummagene). Names were converted to human gene symbols, whatever the organism studied; row order is not kept.

Column: 415_2022_11325_MOESM2_ESM.docx-0-Appendix_2_Characteristics_of_variants_in_patients_carrying_multiple_variants_2
Caption: Supplementary file2 (DOCX 27 KB)
Genes (29): ACP5 ADAM17 CARD14 CARD8 CTLA4 CYBA DOCK8 IFIH1 IL10 IL1RN IL21 IL21R IRF7 LYST MEFV NOD2 PSTPIP1 RBCK1 SLC7A7 SMARCAL1 STAT5B STIM1 STXBP2 TBX1 TNFRSF13B TNFRSF1A TREX1 UNC13D XIAP

Column: 415_2022_Article_11325.nxml--Dx
Caption: Table **4**  Immune dysregulation conditions and neurologic manifestations associated with the 55 genes harboring rare variantsACP5ADA2ADAM17ADARAIREBACH2CARD14CARD8CTLA4CYBADCLRE1CDEF6DOCK8DUOX2G6PC3IFIH1IL10IL1RNIL21IL21RIRF7ITGB2LRBALYSTMEFVNLRC4NOD2ORAI1PLCG2PSTPIP1RAB27ARAG1RBCK1RFXANKRMRPRNASEH2ARTEL1SH3BP2SLC29A3SLC7A7SMARCAL1STAT1STAT5BSTIM1STXBP2TBX1TNFAIP3TNFRSF13BTNFRSF1ATNFSF12TREX1TTC7AUNC13DXIAPZAP70
Genes (52): ADA2 ADAM17 AIRE BACH2 CARD14 CISH CTLA4 CYBA DEF6 DOCK8 DUOX2 G6PC3 IFIH1 IL10 IL1RN IL21 IL21R IRF7 ITGB2 LRBA LYST MEFV MTR NLRC4 NOD2 ORAI1 PLCG2 PSTPIP1 RAB27A RAG1 RASL12 RBCK1 RFXANK RNASEH2A RTEL1 SH3BP2 SLC7A7 SMARCAL1 STAT1 STAT5B STIM1 STXBP2 TBX1 TNFAIP3 TNFRSF13B TNFRSF1A TNFSF12 TREX1 TTC7A UNC13D XIAP ZAP70

Column: 415_2022_Article_11325.nxml--Gene
Genes (54): ACP5 ADA2 ADAM17 ADAR AIRE BACH2 CARD14 CARD8 CTLA4 CYBA DCLRE1C DEF6 DOCK8 DUOX2 G6PC3 IFIH1 IL10 IL1RN IL21 IL21R IRF7 ITGB2 LRBA LYST MEFV NLRC4 NOD2 ORAI1 PLCG2 PSTPIP1 RAB27A RAG1 RBCK1 RFXANK RNASEH2A RTEL1 SH3BP2 SLC29A3 SLC7A7 SMARCAL1 STAT1 STAT5B STIM1 STXBP2 TBX1 TNFAIP3 TNFRSF13B TNFRSF1A TNFSF12 TREX1 TTC7A UNC13D XIAP ZAP70

Column: 415_2022_11325_MOESM1_ESM.docx-0-Appendix_1_List_of_genes_included_in_Invitae_Autoinflammatory_and_Autoimmunity_Syndromes_Panel_and_relevant_transcripts_1
Caption: Supplementary file1 (DOCX 20 KB)
Genes (154): ACP5 ADA ADA2 ADAM17 ADAR AICDA AIRE ANKZF1 AP3B1 ARPC1B ASAH1 BACH2 BLOC1S6 BTK CARD14 CARD8 CASP10 CASP8 CCBE1 CD27 CD3G CD40 CD40LG COPA CR2 CTLA4 CYBA CYBB CYBC1 DCLRE1C DEF6 DKC1 DNASE1L3 DNASE2 DOCK8 DSG1 DUOX2 ELANE FADD FAS FASLG FCHO1 FOXP3 G6PC3 ICOS IFIH1 IL10 IL10RA IL10RB IL1RN IL21 IL21R IL2RA IL2RB IL2RG IL36RN IRF2BP2 ITCH ITGAM ITGB2 ITK JAK1 LIG4 LPIN2 LRBA LYN LYST MAGT1 MEFV MVK NCF2 NCF4 NFAT5 NFKB1 NFKB2 NFKBIA NLRC4 NLRP1 NLRP12 NLRP3 NOD2 OAS1 ORAI1 OTULIN PEPD PIK3CD PIK3R1 PLCG2 PNP POLA1 POMP PRF1 PRKCD PSMA3 PSMB4 PSMB8 PSMG2 PSTPIP1 RAB27A RAC2 RAG1 RAG2 RASGRP1 RBCK1 RFX5 RFXANK RFXAP RIGI RIPK1 RNASEH2A RNASEH2B RNASEH2C RNF31 RTEL1 SAMHD1 SCO2 SH2D1A SH3BP2 SI SIAE SKIC2 SLC29A3 SLC37A4 SLC7A7 STAT1 STAT3 STAT4 STAT5B STIM1 STING1 STX11 STXBP2 TBX1 TGFB1 TGFBR1 TGFBR2 TNFAIP3 TNFRSF11A TNFRSF13B TNFRSF13C TNFRSF1A TNFRSF6B TNFSF12 TOP2B TPP2 TREX1 TRNT1 TTC7A UNC13D UNG WAS XIAP ZAP70 ZNF341
